Paper: PMC4452159
Source: Rummagene, which extracts columns of genes from supplementary tables. Genes are given as human symbols even where the study used another organism, and not in the table's order.

Column: cas0106-0584.nxml--Unnamed_0
Caption: In a microarray analysis of MzChA**1**  BRCA/Fanconi anemia genes in microarrayFANCAFANCBFANCCFANCD1 (BRCA2)FANCD2FANCEFANCFFANCGFANCIFANCJ (BRIP1)FANCLFANCMFANCN (PALB2)FANCP (SLX4)FANCO (RAD51c)
Genes (10): FANCM FANCI FANCG FANCA FANCE FANCD2 FANCF FANCB FANCL FANCC
